Paper: PMC9387993
Source: Rummagene, which extracts columns of genes from supplementary tables. Genes are given as human symbols even where the study used another organism, and not in the table's order.

Column: medi-101-e29705-s003.xlsx-Table_S3-Table_S3_Feature_genes_for_31_distinct_immune-infiltrated_cells
Genes (17): AKNA, ARHGAP25, CCL21, CD180, CD2, CD27, CD37, CD38, CLEC17A, CLEC9A, FCMR, GIMAP4, MAP4K1, PAX5, RIPOR2, TNFRSF17, TRAF3IP3

Column: medi-101-e29705-s003.xlsx-Table_S3-Unnamed_1
Genes (35): ANLN, BRIP1, BUB1B, CCNB1, CCNB2, CCNE2, CEP55, CKAP2L, DLGAP5, DTL, E2F8, ECT2, ESCO2, EXO1, EXOC6, FBXO5, FIGNL1, HELLS, HMMR, IARS1, KIF11, KIF18A, KIF20A, KNL1, KNTC1, MAD2L1, MASTL, MTHFD2, NCAPG2, NCAPH, NEIL3, NUF2, PRC1, PSAT1, RTKN2

Column: medi-101-e29705-s003.xlsx-Table_S3-Unnamed_2
Genes (24): ADRM1, AHSA1, C1GALT1C1, CCT5, CCT6B, CETN3, CSE1L, EIF2S1, GAL, GEMIN6, GPT2, MND1, MPZL1, MRPS16, PCLAF, PCNA, PTRH2, RFC5, SPC25, TIMM13, TIMM8B, TK1, TUBB, TXNDC17

Column: medi-101-e29705-s003.xlsx-Table_S3-Unnamed_3
Genes (21): ADAM19, AHNAK, AIM2, COL4A1, CYLD, DPEP2, EPHA4, FYN, IL6R, IPCEF1, KLF10, MAL, MALT1, NXN, OPTN, PLCL2, PNRC1, SMAD4, SPOCK2, TRIB2, TXK

Column: medi-101-e29705-s003.xlsx-Table_S3-Unnamed_4
Genes (18): ADAM23, ATP2B4, BCL2L11, CD300A, CD80, CHN1, F2R, F8, GABARAPL1, GPR183, KLRK1, MSC, PYHIN1, RCAN2, RGS1, SLAMF1, SLFN11, ZEB2

Column: medi-101-e29705-s003.xlsx-Table_S3-Unnamed_5
Genes (9): BST2, BTN3A2, IL10RA, KLRB1, LAT2, LILRA2, SELL, SLAMF6, SLAMF7

Column: medi-101-e29705-s003.xlsx-Table_S3-Unnamed_6
Genes (35): C1QC, CCDC88A, CCL13, CCL3L1, CCL3L3, CD300E, CD86, CLEC1A, CLEC4C, CLEC5A, CLIC2, CSF2RA, CYRIA, DCX, FCGR1A, FN1, FSTL1, GPX3, HCAR3, HLA-DQA2, INHBA, LGMN, NGFR, PDGFRL, PDPN, PRKAR2B, SIGLEC1, SIGLEC5, SLAMF9, STAB1, THBD, TNFAIP2, TTYH2, UBD, VCAM1

Column: medi-101-e29705-s003.xlsx-Table_S3-Unnamed_7
Genes (14): BMI1, CASP3, CNOT10, COPB2, DARS1, EXOSC9, EZH2, GDE1, IFT74, KLF5, NDUFB9, NUP205, SHCBP1, XRCC6

Column: medi-101-e29705-s003.xlsx-Table_S3-Unnamed_8
Genes (42): ADGRG5, APOBEC3H, ARHGAP10, ATP10D, BIRC3, C3AR1, CCL4, CD244, CD55, CFLAR, CMKLR1, DAPP1, DRAM1, EFNA5, FCGR2C, FCGR3A, FCRL6, FGR, GZMH, HAPLN3, HLA-DMB, HLA-DPA1, HLA-DPB1, IFI16, IKZF2, IL15, IL2RB, JAKMIP1, KLRD1, LY96, NFKBIA, PLXNC1, PPP4R1, PTPN22, RGS18, SETD7, SH2D1B, SLA2, STXBP1, TLR5, TYROBP, WHRN

Column: medi-101-e29705-s003.xlsx-Table_S3-Unnamed_9
Genes (15): CCL24, CFD, CREB3, EGR1, EPX, FBXO16, HFE, HIVEP1, HIVEP2, MBP, PRNP, RNASE2, RNASE3, S100A4, SIGLEC8

Column: medi-101-e29705-s003.xlsx-Table_S3-Unnamed_10
Genes (21): ATP6V1A, C1QB, CHST11, CSF1, DCSTAMP, DPYD, FNDC3B, GRP, IL1RN, INPP5F, LPL, LPXN, MMD, PLAU, PLCB2, RAB38, RDX, RRAGD, TACSTD2, TGM2, TIMD4

Column: medi-101-e29705-s003.xlsx-Table_S3-Unnamed_11
Genes (23): BANK1, CD22, CYBB, ETS1, FCRL1, FCRL2, FCRL3, FCRL5, FCRLA, HDAC9, HLA-DOB, HLA-DQA1, HVCN1, NCF1, NIBAN3, P2RY10, PNOC, RUBCN, SP100, STAP1, TAGAP, TXNIP, ZCCHC2

Column: medi-101-e29705-s003.xlsx-Table_S3-Unnamed_12
Genes (22): AIF1, CCL1, CCL14, CCL26, CD163, CD300LB, CNR1, CNR2, CPM, CSF3R, ENG, FCAR, IGF1, IL34, L1CAM, LILRA1, LILRA5, LRP1, MS4A7, MS4A8, TREM1, TREML1

Column: medi-101-e29705-s003.xlsx-Table_S3-Unnamed_13
Genes (42): ACSL4, ADAMTS3, ADCYAP1, ADGRE1, ARHGAP15, ATP8B4, CASQ1, CAVIN2, CLC, CMA1, CPA3, CTSG, DUSP14, EGR3, FST, HDC, HEY1, KRT1, LXN, MCEMP1, MEIS2, MS4A2, MS4A3, NLRP3, NTRK1, PLAT, PTGS1, PTGS2, RGS16, SCG2, SERPINB2, SIGLEC14, SIGLEC6, SLC18A2, SLC24A3, TAL1, TARP, TIE1, TIMP1, TNFAIP6, TSPAN4, VAT1

Column: medi-101-e29705-s003.xlsx-Table_S3-Unnamed_14
Genes (8): ATP5PO, CBX1, DNAJC15, ENSA, FOXN3, PRCP, SSB, TPMT

Column: medi-101-e29705-s003.xlsx-Table_S3-Unnamed_15
Genes (14): AICDA, CCNA2, CDKN3, CLCN5, ENPP1, FCER1A, FCRL4, MYC, RUNX2, SORL1, SOX5, STAT5A, STAT5B, TLR9

Column: medi-101-e29705-s003.xlsx-Table_S3-Unnamed_16
Genes (25): ACTR3, ANXA5, ARPC2, ATP6V1B2, BASP1, CD300LF, DAZAP2, EIF4A1, EIF4G2, EMP3, FCN1, FTL, GABARAP, HIF1A, LITAF, NCOA4, OLR1, RAB1A, RHOA, SAT1, SDCBP, SRGN, TEK, TMBIM6, UBE2D3

Column: medi-101-e29705-s003.xlsx-Table_S3-Unnamed_17
Genes (15): ABTB1, AMPD2, C5AR2, CAMP, FPR1, FPR2, MAEA, MSRB1, PROK2, SEC14L1, SLC25A37, TNFSF14, TREML4, VNN2, XPO6

Column: medi-101-e29705-s003.xlsx-Table_S3-Unnamed_18
Genes (17): AKT3, AXL, CDH2, CRTAM, CYTH1, FASLG, GRB2, KLRG1, LILRB5, LST1, MAPK4, NOTCH3, PIK3CG, PILRA, PLCG2, SIGLEC7, SIGLEC9

Column: medi-101-e29705-s003.xlsx-Table_S3-Unnamed_19
Genes (7): DYNLL1, HDGFL2, KRT86, MLST8, MYL6B, SMCO4, TAX1BP3

Column: medi-101-e29705-s003.xlsx-Table_S3-Unnamed_20
Genes (16): AKR7A3, CLTB, GLS2, GPRC5C, GRIN1, HLA-E, KIR2DS4, KLHL21, KRT80, MPL, PHRF1, PORCN, PQBP1, PSMC4, TEX264, UPP1

Column: medi-101-e29705-s003.xlsx-Table_S3-Unnamed_21
Genes (12): BTN2A2, CD101, GNLY, KIR2DL1, KIR2DL3, KIR3DL1, KIR3DL2, KLRC1, MICB, NCR1, NFATC2IP, TNFRSF11A

Column: medi-101-e29705-s003.xlsx-Table_S3-Unnamed_22
Genes (18): CBX6, DAB2, DDX17, HIGD1A, IDH3A, IL3RA, MAGED1, NUCB2, OFD1, OGT, PDIA4, SERTAD2, SIRPA, SPCS3, TMED2, TMX1, UGCG, ZDHHC17

Column: medi-101-e29705-s003.xlsx-Table_S3-Unnamed_23
Genes (85): BATF, BTLA, CCL11, CCL17, CCL22, CCL3, CCL5, CCL7, CCR1, CCR3, CCR4, CCR8, CD1A, CD1B, CD1C, CD1D, CD1E, CD247, CD28, CD3D, CD3E, CD3G, CD69, CD8A, CXCR1, CXCR4, CXCR5, CXCR6, FGFBP2, FLT3, FOSL1, GRAP2, HLA-DRA, HLA-DRB1, HLA-DRB5, HRH2, IFNG, IL10, IL12B, IL12RB1, IL12RB2, IL18R1, IL18RAP, IL1B, IL21, IL21R, IL24, IL26, IL27, IL2RA, IL6, IL7, IRF4, IRF8, ITGAL, ITK, JAK2, JAK3, LAIR1, LAT, LAX1, LCK, LCP2, LILRA3, LILRA4, LILRB1, LILRB2, LILRB3, LILRB4, MS4A4A, NFATC1, NFKB2, P2RY14, PIK3CD, POU2F2, PRF1, RUNX3, SPI1, STAT1, STAT4, TNF, TPRG1, TSLP, UBASH3B, ZAP70

Column: medi-101-e29705-s003.xlsx-Table_S3-Unnamed_24
Genes (10): B3GAT1, BCL6, CCR7, CD200, CD83, CD84, CDK5R1, FGF2, GPR18, PDCD1

Column: medi-101-e29705-s003.xlsx-Table_S3-Unnamed_25
Genes (44): ABCA1, ACP5, ADA2, C1orf54, CARD8, CCL18, CD209, CD33, CLEC10A, CLEC4A, CSF1R, FCER1G, FCGR2A, FCGR2B, FCGR3B, FGF7, FGL2, FPR3, GM2A, GPNMB, HCK, HK3, LIPA, MARCO, MMP12, MNDA, MRC1, MS4A6A, NPL, PLA2G7, PLEK, RAB23, RNASE6, SDC2, SLAMF8, SLC15A3, SLC38A6, SLC7A7, SPP1, TFEC, TM6SF1, TNFSF8, TREM2, TRPV2

Column: medi-101-e29705-s003.xlsx-Table_S3-Unnamed_26
Genes (36): ADAM8, CCR5, CD151, CD48, CD52, CD53, CD6, CD68, CD7, CD96, EBI3, GPR84, HAVCR2, ICAM1, ICAM3, IGSF6, IL12A, IL7R, IRF1, ITGA4, ITGAM, ITGAX, ITGB2, ITGB4, ITGB7, LTA, LTB, METRNL, P2RX5, PTPRC, SPN, TBX21, TLR6, TNFRSF1A, TNFRSF9, TRAT1

Column: medi-101-e29705-s003.xlsx-Table_S3-Unnamed_27
Genes (25): B4GALNT4, C2CD4A, C2CD4B, CA2, CEACAM3, CHRM3, DOC2B, DRC2, F12, FURIN, GPR25, IL17A, IL17C, IL17F, IL17RC, IL17RE, IL23A, ILDR1, LONRF3, LTK, MOCOS, SH2D6, TNIP2, TRAF3IP2, YBX2

Column: medi-101-e29705-s003.xlsx-Table_S3-Unnamed_28
Genes (25): ASB2, CALD1, CCR2, CSRP2, DAPK1, DLC1, DNAJC12, DUSP6, GATA3, GNAI1, HTR2B, LAMP3, NRP2, OSBPL1A, PDE4B, PHLDA1, PLA2G4A, RAB27B, RBMS3, RNF125, SIGLEC10, SKAP1, SMAD2, TMPRSS3, UBASH3A

Column: medi-101-e29705-s003.xlsx-Table_S3-Unnamed_29
Genes (26): CCL19, CD34, CD72, CTLA4, FOXP3, GADD45B, GEM, IL33R, IL9R, MADCAM1, MYH10, NCF2, RCSD1, RYR1, SELE, SELP, SFRP1, SIT1, TGFB1, TIGIT, TLR10, TLR2, TLR7, TLR8, TRAF1, WIPF1

Column: medi-101-e29705-s003.xlsx-Table_S3-Unnamed_30
Genes (70): ADORA3, ARG1, BIN2, C1orf162, CAPS, CD14, CD163L1, CD274, CD40, CD44, CR1, CR2, CTR9, EBP, FCER2, FCGRT, FERMT3, FLOT1, FLT1, FUT4, GIMAP7, GLI4, GNA15, GPR34, GPSM3, IDO1, IKZF1, IL13, IL18BP, IL1R1, IL4R, INPP5D, ITGA3, ITGAM, ITGAX, KDR, KIT, KRIT1, LGALS3, MGAT4A, MT-CO2, NAIP, NEK3, NOG, PARVG, PDRG1, PECAM1, PIK3R5, PRPF31, PSAP, PTGES2, PTPRE, RNASE1, S100A8, S100A9, SELPLG, SLA, SLC36A1, SLC44A1, SPN, ST8SIA4, STAT3, STAT6, SUPT20H, TBXAS1, TFRC, TGFB2, TMEM255B, TPP1, VTCN1

Column: medi-101-e29705-s004.xlsx-Table_S4-Unnamed_1
Genes (18): CCL5, CD27, CD274, CD276, CD8A, CMKLR1, CXCL9, CXCR6, HLA-DQA1, HLA-DRB1, HLA-E, IDO1, LAG3, NKG7, PDCD1LG2, PSMB10, STAT1, TIGIT

Column: medi-101-e29705-s004.xlsx-Table_S4-Unnamed_2
Genes (15): CXCL10, CXCL9, GBP1, GZMA, GZMB, IFI16, IFI30, IFNG, IL15RA, IRF1, PSMB9, STAT1, TAP1, TAP2, TBX21

Column: medi-101-e29705-s004.xlsx-Table_S4-Unnamed_3
Genes (141): ABCA6, ACTG2, ADAM12, ADAMTS5, ADGRA2, AIF1, AOC3, APBB1IP, ARHGAP28, ASPN, ATP8B4, BGN, BTK, C1QA, C1QB, C3AR1, CCN4, CCR1, CD14, CD163, CD200, CD248, CD33, CD86, CD93, CDH5, CH25H, CILP, CLEC7A, COL10A1, COL14A1, COL15A1, COL1A2, COL3A1, COL5A3, COL6A3, COL8A2, COMP, COX7A1, CSF1R, CXCL12, CXCL14, CXCL9, DCN, DDR2, DIO2, ECM2, EDIL3, EDNRA, EGFL6, EMCN, ENPEP, ENPP2, ERG, F13A1, FAP, FASLG, FBLN2, FCGR2A, FCGR2B, FMO1, FOXF1, FPR1, FRZB, GIMAP5, GREM1, HDC, HEPH, HGF, IGF1, IGSF6, IL18R1, IL1B, ISLR, ITGAM, ITGBL1, ITIH3, ITIH5, ITM2A, KCNJ8, KDR, LDB2, LMOD1, LRRC15, LRRC32, LUM, LY86, MAF, MFAP5, MMP3, MS4A4A, MS4A6A, MSR1, MXRA5, NME8, NOX4, OLFML1, OLFML2B, PAPPA, PCDH12, PDE2A, PDGFRB, PIK3R5, PLPPR4, PLXDC1, PLXNC1, PRKG1, PTGER3, PTGIS, RAMP3, RARRES2, RASGRP3, RGS4, RSAD2, RUNX1T1, SAMSN1, SCUBE2, SERPING1, SFRP4, SGCD, SH2D1A, SIGLEC1, SP140, SPON1, SPON2, SULF1, TCF21, TENM4, TFEC, THBS2, TLR2, TLR7, TNFSF4, TNN, TRAT1, VCAM1, VSIG4, WNT2, ZEB2, ZFPM2, ZNF423

Column: medi-101-e29705-s004.xlsx-Table_S4-Unnamed_4
Genes (141): ADAM8, ADCY7, ALOX5AP, AOAH, ARHGAP15, ARHGDIB, ARHGEF6, BCL2A1, BIN2, CASP1, CCDC69, CCL5, CCR7, CD2, CD247, CD27, CD300A, CD302, CD37, CD3D, CD48, CD52, CD53, CD69, CD74, CLEC2B, CLEC4A, CORO1A, CST7, CSTA, CTSS, CYBB, DOCK2, EMP3, EVI2B, FCER1G, FGL2, FGR, FLI1, FYB1, GBP1, GBP2, GIMAP4, GIMAP6, GLRX, GMFG, GMIP, GNLY, GPR65, GZMB, GZMH, GZMK, HCK, HCLS1, HLA-B, HLA-DMA, HLA-DPA1, HLA-DPB1, HLA-DRA, HLA-E, HLA-F, HLA-G, IFI30, IKZF1, IL10RA, IL18RAP, IL2RB, IL2RG, IL32, IL4R, IL7R, IRF8, ITGA4, ITGAL, ITGB2, ITK, KLRB1, KLRK1, LAIR1, LAPTM5, LCK, LCP2, LGALS9, LILRB1, LILRB2, LPXN, LSP1, LST1, LTB, LY96, LYZ, MAFB, MFSD1, MICAL1, MNDA, MSN, MYO1F, NCF2, NCF4, NCKAP1L, NFKBIA, NKG7, P2RY14, PLEK, PRF1, PSTPIP1, PTGER2, PTGER4, PTPRC, PTPRCAP, PTPRE, PVRIG, RAB27A, RABGAP1L, RAC2, RASSF2, RGS1, RHOG, RHOH, RNASE6, S100A8, S100A9, SAMHD1, SELL, SELPLG, SH2B3, SLA, SRGN, TAP1, TCIRG1, TGFB1, TNFAIP3, TNFRSF1B, TPP1, TPST2, TRAF3IP3, TYROBP, VAV1, VNN2, WIPF1, ZAP70

Column: medi-101-e29705-s004.xlsx-Table_S4-Unnamed_5
Genes (16): CD19, CD1C, CD2, CD24, CD38, CD3D, CD3E, CD3G, CD6, CD7, CD8A, CD8B, KIR2DL4, KLRC1, KLRD1, NKG7

Column: medi-101-e29705-s004.xlsx-Table_S4-Unnamed_6
Genes (47): AIM2, BANK1, BLK, CHI3L1, CHIT1, CRTAM, ERAP2, GBP5, GZMA, GZMB, GZMH, GZMK, HAMP, HSH2D, IFI27, IKZF3, ITK, KLRK1, LAX1, LCK, LILRA4, MARCO, MMP12, MS4A1, NLRP2, PAX5, POU2AF1, PTPRC, PTPRCAP, RHOH, SH2D1A, SIRPG, SIT1, SKAP1, SLA2, SLAMF1, SLAMF6, SLAMF7, SPIB, STAP1, TBX21, TCL1A, TIGIT, TIMD4, TNFRSF17, ZAP70, ZBP1

Column: medi-101-e29705-s004.xlsx-Table_S4-Unnamed_7
Genes (18): ACKR1, CCL19, CCL21, CCL7, CCR4, CXCL10, CXCL11, CXCL13, CXCL9, CXCR3, CXCR5, FDCSP, IFNG, IL21R, IL22RA2, IL7R, XCL1, XCL2
